Gene lists read by software from the paper's tables and supplementary files (Rummagene). Names were converted to human gene symbols, whatever the organism studied; row order is not kept.

Genes (8): CHRNB1, DOK7, CHRND, MUSK, RAPSN, CHAT, COLQ, CHRNE
Column: fnhum-14-560860.nxml--Gene
Caption: Motor development was normal in 3/5 patients. Clinical symptoms at onset are summarized in **Table 1**  Response to therapy, symptoms at onset, and long term course in patients according to the NMJ-localization of the protein affected by the respective mutationCHATCOLQCHRNECHRNDCHRNB1MUSKDOK7RAPSNCHRNE fastCHRNE slow

Paper: PMC7750519
